Paper: PMC4289115 (part 9 of 16)
Source: Rummagene, which extracts columns of genes from supplementary tables. Genes are given as human symbols even where the study used another organism, and not in the table's order.

Column: NIHMS636733-supplement-1.xlsx-Supplementary_Table_7-Unnamed_305
Caption: We searched publically available databases, published reports, and our unpublished sequencing data (**Supplementary Table 1**)
Genes (35): CRLF3 DDB1 DGUOK FANCC FBXO5 FGFBP3 GART GNS HEYL IRAK4 KANK2 KARS1 KDM5C LRP11 MEF2A MSRB2 NDUFS8 NNT NPM1 PCYT1B PDCD6 PPP2R5E PSMB10 SART3 SERINC1 SLC29A1 SLPI SNAI1 TGIF1 TPR TRIP13 TSPAN14 WDR55 ZFP36L2 ZNF318

Column: NIHMS636733-supplement-1.xlsx-Supplementary_Table_7-Unnamed_306
Caption: We searched publically available databases, published reports, and our unpublished sequencing data (**Supplementary Table 1**)
Genes (34): CEP43 CSE1L DDX1 DHFR FASTK FCHSD2 GOLGA1 HIF1AN IRF2BPL KAT2B KATNA1 KEAP1 LRRC15 MFAP3L MT3 NDUFV2 NPIPB3 NR4A3 PDE4B PDE8A PRKAR1A PSMB5 SCAMP1 SERINC3 SLC39A8 SMARCA2 SOCS1 TGIF2 TRIM24 TRMT6 TTC13 WSB1 ZHX3 ZWINT

Column: NIHMS636733-supplement-1.xlsx-Supplementary_Table_7-Unnamed_307
Caption: We searched publically available databases, published reports, and our unpublished sequencing data (**Supplementary Table 1**)
Genes (34): CSF3 DDX10 DHX16 FBXO2 FECH FJX1 GCAT GOLGA2 HINFP ISL2 KATNA1 KDM4A KHK LUZP1 MFSD6 MTOR NFS1 NR3C1 NRIP1 PDP1 PER3 PRKCI PSMB7 SCGB2A1 SETX SLC4A7 SMCHD1 SOCS7 THOC3 TRIM33 TSC22D2 TTC17 YDJC ZMIZ1

Column: NIHMS636733-supplement-1.xlsx-Supplementary_Table_7-Unnamed_308
Caption: We searched publically available databases, published reports, and our unpublished sequencing data (**Supplementary Table 1**)
Genes (34): BEX3 CSNK1G2 DDX21 DHX9 FBXO34 FGF9 FKBP1A GCSH GOLGB1 HIVEP3 ITGAV KBTBD2 KHDRBS1 KHSRP MAGEF1 MGAT4A MVD NRF1 NRP2 PDXK PHTF2 PRKDC PSME3 SEC63 SHOC2 SLCO4A1 SMOC2 SOX10 TIMM13 TRIP11 TTC39A TYW5 ZDHHC21 ZMYND8

Column: NIHMS636733-supplement-1.xlsx-Supplementary_Table_7-Unnamed_309
Caption: We searched publically available databases, published reports, and our unpublished sequencing data (**Supplementary Table 1**)
Genes (33): CSNK2A1 DDX23 DIAPH1 FBXO4 FGFR4 FKBP4 GEMIN4 GORAB HK1 ITM2B KCTD2 KHDRBS2 KIF11 MIA3 MYO15B NME4 NT5DC2 OAT PDZD2 PIM1 PRPF4 PTCD2 SEH1L SKP1 SLITRK5 SMPDL3A SOX2 TIMM44 TSC1 TWSG1 U2AF2 ZNF117 ZNF512B

Column: NIHMS636733-supplement-1.xlsx-Supplementary_Table_7-Unnamed_310
Caption: We searched publically available databases, published reports, and our unpublished sequencing data (**Supplementary Table 1**)
Genes (32): CSNK2A2 DDX41 DIDO1 FBXO42 FKBP2 GEMIN5 GPCPD1 HMBS ITPKB KCTD9 KHSRP KIF15 MAP4 MID2 MYO1C NNT NUDT21 OAZ3 PGPEP1 PLAC9 PRP4K PTCD3 SERBP1 SLC25A12 SMARCA5 SOX21 TIMM8A TSC2 TXNRD1 UBAP2L ZNF146 ZNF654

Column: NIHMS636733-supplement-1.xlsx-Supplementary_Table_7-Unnamed_311
Caption: We searched publically available databases, published reports, and our unpublished sequencing data (**Supplementary Table 1**)
Genes (32): ADGRA3 CSTF3 DEAF1 DIMT1 FBXO7 FLT3 GEMIN6 HMGCL ITPR1 KIF20A MARCKS MIOS MYO1D NPIPB3 ODC1 OSBPL10 PHF20L1 PLCXD2 POGLUT2 PRRG1 PTDSS2 PUM3 SERPINI1 SLC25A46 SMC3 SNRPN SPANXC TIMM8B TSHR TYMS UNC13D ZNF217

Column: NIHMS636733-supplement-1.xlsx-Supplementary_Table_7-Unnamed_312
Caption: We searched publically available databases, published reports, and our unpublished sequencing data (**Supplementary Table 1**)
Genes (33): CTAG2 DECR1 DKC1 FBXW2 FLOT2 FLVCR1 GFM1 GPR137B HNRNPH3 ITPR2 KDM4A KIF20B MAST2 MIPEP MYO9B NR3C1 OGDH OSBPL2 PCLAF PHLDB2 PLEKHG4B PSMD5 PTGES2 SESN3 SLC30A5 SMS SNTB1 SPDEF TMEFF1 TTL UBA2 UPB1 ZBTB18

Column: NIHMS636733-supplement-1.xlsx-Supplementary_Table_7-Unnamed_313
Caption: We searched publically available databases, published reports, and our unpublished sequencing data (**Supplementary Table 1**)
Genes (31): CTCF DEGS1 FCN1 FMNL2 FOSL1 GGA2 GPR84 HNRNPR ITPRIP KDM5B KPNA3 MBD4 NAB2 NT5M OGG1 PALLD PI4K2B PLEKHH1 PSMG1 PTPRD SF3B1 SLC35A5 SMURF2 SPATA20 SPTB TOP2A UBE2C URB2 USP6 WASHC5 ZNF623

Column: NIHMS636733-supplement-1.xlsx-Supplementary_Table_7-Unnamed_314
Caption: We searched publically available databases, published reports, and our unpublished sequencing data (**Supplementary Table 1**)
Genes (32): CTPS1 DEK DKK3 FDX1 FOXF2 FOXM1 GJA3 GPSM3 HP1BP3 IVNS1ABP LAGE3 MCL1 MMAA NADSYN1 OAT OPA1 PARL PCLAF PIK3R3 PLIN5 PSPH PUS1 SFRP2 SLK SNRPA1 SPART SPTBN5 TMEM131L TP53 UCK2 USP21 VHL

Column: NIHMS636733-supplement-1.xlsx-Supplementary_Table_7-Unnamed_315
Caption: We searched publically available databases, published reports, and our unpublished sequencing data (**Supplementary Table 1**)
Genes (32): BLTP3B CTR9 DFFB DLD FDXR FOXN3 FPGS GLA GPT2 GSE1 HPCAL4 JAG1 KIF11 LAMP1 MCM2 MPPED1 NASP NSD2 OAZ3 OTC PBX1 PIP4K2C PLK2 PTHLH PYGM SFXN1 SLTM SOD2 SPP1 SSX3 TRIP13 VARS1

Column: NIHMS636733-supplement-1.xlsx-Supplementary_Table_7-Unnamed_316
Caption: We searched publically available databases, published reports, and our unpublished sequencing data (**Supplementary Table 1**)
Genes (30): CTSO DGCR2 FES FOXRED2 FRY GLRX5 GRB10 HPDL JAK1 KIAA0586 KIF14 LANCL1 MCM3 MPZL2 NBAS NSD3 OTC OXA1L PCLO PKD2 PLXDC1 PTMA RAB11FIP5 SGO2 SMAD2 SORBS2 SPRY1 SULT1B1 TRIP6 USP14

Column: NIHMS636733-supplement-1.xlsx-Supplementary_Table_7-Unnamed_317
Caption: We searched publically available databases, published reports, and our unpublished sequencing data (**Supplementary Table 1**)
Genes (32): AFG2B CUL1 DENND11 DGUOK DLGAP2 DPH7 FGF11 FSCN1 FTSJ1 GLYR1 GRPEL2 HPS6 KDM7A KIF20B LATS1 MCM4 MPZL3 NBR1 OXA1L OXCT1 PCNP PLBD1 PLXNA4 PTOV1 RAB31 SHISA2 SMAD4 SPRY2 SYT12 TTK VAMP7 WRN

Column: NIHMS636733-supplement-1.xlsx-Supplementary_Table_7-Unnamed_318
Caption: We searched publically available databases, published reports, and our unpublished sequencing data (**Supplementary Table 1**)
Genes (31): AJUBA ATOSA CUL2 DHCR24 DLST FGF19 FTSJ1 FUT1 GM2A GSPT1 HSPA8 KIF2C LDHA MCM5 MTA3 NCAPG PAM16 PC PCOLCE2 PLEKHA3 PTP4A2 RAB40C SIM1 SMAP1 SPCS3 SRSF7 TACC1 U2AF1 VRK1 WT1 XPO5

Column: NIHMS636733-supplement-1.xlsx-Supplementary_Table_7-Unnamed_319
Caption: We searched publically available databases, published reports, and our unpublished sequencing data (**Supplementary Table 1**)
Genes (32): CIP2A CUL4A DHRS9 DNA2 FGFR1 FUBP1 FXN GNB4 GSTM2 IFT25 KAT2B KIFC1 MCM6 MTERF4 NCAPH2 P3H1 PC PCCA PDCD10 PLEKHA7 POLD4 PTPN1 RAMP3 SLC12A2 SMARCA2 SPON2 SSBP4 TAPT1 UBE2G1 WDHD1 XPA ZBTB5

Column: NIHMS636733-supplement-1.xlsx-Supplementary_Table_7-Unnamed_320
Caption: We searched publically available databases, published reports, and our unpublished sequencing data (**Supplementary Table 1**)
Genes (32): CUL9 DHX15 DNAJB4 DYNC2I2 FGFR3 FUS FXR1 GNL3 GTF2H1 HYAL2 KCNE3 KIAA1586 KLHL23 LIPT1 MCM7 MTMR12 NCBP2 PCCA PCCB PDCD4 PLEKHF2 POU3F1 PTPRZ1 RANGAP1 SLC22A3 SMARCA5 SRGN ST3GAL6 TAS2R1 UBE2V2 XPC ZBTB7B

Column: NIHMS636733-supplement-1.xlsx-Supplementary_Table_7-Unnamed_321
Caption: We searched publically available databases, published reports, and our unpublished sequencing data (**Supplementary Table 1**)
Genes (31): CXCR4 DHX9 DNAJC13 FGFR4 FUT4 FXR2 GNL3L HYI KDM6A KNTC1 LNPEP MCMBP MTSS1 NCKIPSD PCCB PCK2 PDE4B PLK2 PPIC PUM2 RANGRF SHTN1 SLC25A32 SMC1A SRM ST6GALNAC4 TAS2R16 UGDH WDR53 ZBTB16 ZC3H7B

Column: NIHMS636733-supplement-1.xlsx-Supplementary_Table_7-Unnamed_322
Caption: We searched publically available databases, published reports, and our unpublished sequencing data (**Supplementary Table 1**)
Genes (32): CYB5B DNAJC2 FGG FXN FZD5 GNPNAT1 GTPBP2 HYLS1 KDM6B KIF11 KPNA2 LSM1 MEA1 MTUS1 NDUFS1 PCK2 PDE4D PDHA1 PLLP PPP1R11 PURA RHOD SLC25A33 SMC3 SRPK1 STC1 TBX6 UQCR11 UTP25 XPOT ZMIZ2 ZMYM2

Column: NIHMS636733-supplement-1.xlsx-Supplementary_Table_7-Unnamed_323
Caption: We searched publically available databases, published reports, and our unpublished sequencing data (**Supplementary Table 1**)
Genes (31): CYCS DKC1 DNAJC24 FIP1L1 FZR1 GABARAP GARRE1 GOLGA8H GTPBP4 HYOU1 KIF14 KRAS LSP1 MELK MUC1 NFX1 PDGFC PDHA1 PDHB PMP22 PPP1R15A PYROXD1 RNF5 SLC25A36 SMC5 STAM STMN3 UQCRH YARS1 ZMYND19 ZNF331

Column: NIHMS636733-supplement-1.xlsx-Supplementary_Table_7-Unnamed_324
Caption: We searched publically available databases, published reports, and our unpublished sequencing data (**Supplementary Table 1**)
Genes (30): ATOSA CYP1A1 DLC1 DNAJC7 FKBP8 G3BP1 GABPA GOLM1 H1-10 ICMT KIF20B KRT20 LSR MIB1 MUC2 NIPSNAP1 PDGFD PDHB PDHX PPP1R2C RAB14 RPA3 SLC44A5 SNX2 STC2 STOX1 UTP18 YWHAQ ZNF133 ZNF384

Column: NIHMS636733-supplement-1.xlsx-Supplementary_Table_7-Unnamed_325
Caption: We searched publically available databases, published reports, and our unpublished sequencing data (**Supplementary Table 1**)
Genes (31): CENPU CYP2C18 DLD DNAJC9 FLI1 GADD45B GAK GOT2 HACE1 IFIT5 KIF22 KRT76 LTA4H NONO PDHB PDHX PDK1 PLPP5 PRKAA2 PWWP3B RABEPK RRM1 SANBR SLC7A11 SNX5 STEAP3 STXBP3 TEX13B VBP1 ZNF148 ZNF202

Column: NIHMS636733-supplement-1.xlsx-Supplementary_Table_7-Unnamed_326
Caption: We searched publically available databases, published reports, and our unpublished sequencing data (**Supplementary Table 1**)
Genes (30): CYP51A1 DNMT1 FN1 GADD45GIP1 GAL GPATCH4 HAGH IFT46 KIF1B KIF23 LAMC2 LY86 MLH1 MYCL NOP16 PDK1 PDK3 PEG10 PPFIBP2 PRKD2 RABGAP1 RRM2 SLCO1A2 SOCS6 SUCLA2 SULT1C2 TEX15 VRK1 ZNF232 ZNF316

Column: NIHMS636733-supplement-1.xlsx-Supplementary_Table_7-Unnamed_327
Caption: We searched publically available databases, published reports, and our unpublished sequencing data (**Supplementary Table 1**)
Genes (31): DAP3 DNAJA2 DNTTIP2 FNDC3A GAL GALC GPD1L HBEGF IKZF5 KIF21B KIF2C LARP4 LZTFL1 MLLT6 MYLK NPEPPS PDK3 PDK4 PEPD PPM1A PRKG2 RABIF RTN4 SLCO4C1 SON SUSD5 SYTL2 TF WBP11 ZNF286A ZNF358

Column: NIHMS636733-supplement-1.xlsx-Supplementary_Table_7-Unnamed_328
Caption: We searched publically available databases, published reports, and our unpublished sequencing data (**Supplementary Table 1**)
Genes (31): DARS1 DNAJA3 DOCK10 FNTA GALNT14 GALT GPR183 HBP1 IL17RD KIF5B KLF10 LARP4B LZTR1 MLPH MYO1B NPIPB15 PDK4 PDP1 PEX5 PPP1CB PRM1 RANBP2 RUVBL2 SLITRK6 SOS2 SYCP2 TAF9B TG WDHD1 ZNF444 ZNF587

Column: NIHMS636733-supplement-1.xlsx-Supplementary_Table_7-Unnamed_329
Caption: We searched publically available databases, published reports, and our unpublished sequencing data (**Supplementary Table 1**)
Genes (29): DAXX DNAJC12 DOCK2 FNTB GALNT2 GAPDH GATB GPR85 IMPDH2 KIFC1 KLF4 LARP7 M6PR MMD NANS NPRL2 PEX6 PPP2CB PSEN1 RAPGEF5 RXRB SMC3 SP3 TACC2 TARS3 TLR6 WDR77 ZNF473 ZWINT

Column: NIHMS636733-supplement-1.xlsx-Supplementary_Table_7-Unnamed_330
Caption: We searched publically available databases, published reports, and our unpublished sequencing data (**Supplementary Table 1**)
Genes (30): DBF4 DNAJC7 DOLPP1 DRC4 FOLR1 GAR1 GRAMD4 HCK INA KLF6 KLF9 LBR MAD2L1 MMP10 NCEH1 NRDC PGD PIN4 PSMG4 RARS1 S100A1 SLC66A3 SMC5 SPTLC1 TAP1 TCIRG1 TLX1 WEE1 ZNF524 ZYG11B

Column: NIHMS636733-supplement-1.xlsx-Supplementary_Table_7-Unnamed_331
Caption: We searched publically available databases, published reports, and our unpublished sequencing data (**Supplementary Table 1**)
Genes (30): DBI DNM1L DPH2 FOXK2 GART GCLC GRPEL1 HCST INPP5A KLF9 KLHL42 LCK MADD MMP12 NCKAP1 NSD1 PHLDA1 PKLR PMPCB PRICKLE2 PSORS1C2 RASA1 S100A13 SMCHD1 SRI TAP2 TFDP2 TM4SF5 XPO1 ZNF580

Column: NIHMS636733-supplement-1.xlsx-Supplementary_Table_7-Unnamed_332
Caption: We searched publically available databases, published reports, and our unpublished sequencing data (**Supplementary Table 1**)
Genes (29): DCAF7 DNM2 DPM1 FOXN3 GDAP1 GRSF1 HDAC9 INPP5F KLHL2 KMO LCT MAEA MMP9 NCOA1 NSDHL PIK3CA PLA2G1B POLG PRKCH PTAFR RB1 SAC3D1 SNCAIP SRP14 TARDBP TFPI TM6SF2 XRCC5 ZNF598

Column: NIHMS636733-supplement-1.xlsx-Supplementary_Table_7-Unnamed_333
Caption: We searched publically available databases, published reports, and our unpublished sequencing data (**Supplementary Table 1**)
Genes (30): DCK DNAAF5 DNMT3B DPT FTSJ1 GCAT GDE1 GRWD1 INTS4 KLHL24 KPNA2 LDHA MAFF MRI1 NDST1 NUP188 PIK3R1 PLA2G2A POLG2 PRNP PTBP1 RBBP8 SACM1L SON SRP9 TBC1D4 THBD TMPRSS15 YAP1 ZNF638

Column: NIHMS636733-supplement-1.xlsx-Supplementary_Table_7-Unnamed_334
Caption: We searched publically available databases, published reports, and our unpublished sequencing data (**Supplementary Table 1**)
Genes (30): DCP2 DPAGT1 DR1 FASTKD4 FUBP1 GCSH GEMIN2 GSPT1 HECA IPO13 KLHL5 KPNB1 LDHB MAGEF1 MRPS6 NEBL OAS1 PIK3R4 PMPCB POLRMT PROM2 PTCRA RBFOX2 SAR1B SOX8 SRSF10 TM2D3 TNF YY1 ZNF646

Column: NIHMS636733-supplement-1.xlsx-Supplementary_Table_7-Unnamed_335
Caption: We searched publically available databases, published reports, and our unpublished sequencing data (**Supplementary Table 1**)
Genes (30): DDB2 DPM1 DRD1 GEMIN4 GGH GTF2H2 HIP1 KLHL27 KRAS KRCC1 LIG1 MAGOH MSH2 NET1 OASL PIWIL1 POFUT4 POLG PPID PRR15L PTGER3 RBM6 SAT1 SPAG9 SS18 TCERG1 TM4SF4 TNFAIP2 ZIC3 ZNF692

Column: NIHMS636733-supplement-1.xlsx-Supplementary_Table_7-Unnamed_336
Caption: We searched publically available databases, published reports, and our unpublished sequencing data (**Supplementary Table 1**)
Genes (27): DDX10 DPP3 GABARAP GEMIN5 GINS1 HIPK2 IQSEC1 KSR1 LARP1 LMNB1 MAML1 MSH6 NFIA PLA1A POLG2 PPIF PRRT3 PTGR1 RBM8A SCD SPIB SSB TFDP1 TM7SF2 TNFSF8 ZNF22 ZNF793

Column: NIHMS636733-supplement-1.xlsx-Supplementary_Table_7-Unnamed_337
Caption: We searched publically available databases, published reports, and our unpublished sequencing data (**Supplementary Table 1**)
Genes (28): DDX11 DR1 DUSP11 GABBR2 GEMIN6 GINS2 H1-2 JAGN1 LACC1 LARP7 LMNB2 MACROH2A1 MAN2A1 MTHFD1 NFIX OSGEPL1 PLIN2 POLR1B PPOX PSD3 PTGS1 RBMX SCN1B SPIC ST13 TFPI2 TM9SF3 TP53TG5

Column: NIHMS636733-supplement-1.xlsx-Supplementary_Table_7-Unnamed_338
Caption: We searched publically available databases, published reports, and our unpublished sequencing data (**Supplementary Table 1**)
Genes (27): DDX18 DRAP1 DUT GADD45B GFM1 GLA HAUS7 HLA-A JAK1 LBR LETMD1 MANF MTR NIPAL3 OTUB2 PLOD2 POLR3B PRDX3 PSEN1 PTPN12 RCBTB2 SDHA SPIN1 STAG1 TGM2 TMC5 TREM1

Column: NIHMS636733-supplement-1.xlsx-Supplementary_Table_7-Unnamed_339
Caption: We searched publically available databases, published reports, and our unpublished sequencing data (**Supplementary Table 1**)
Genes (26): DDX19A DRG1 DUX1 GAL GFOD1 GLRA3 HDAC2 HLA-E JAKMIP3 LENG8 LGALS1 MAP2K5 MXRA5 NLGN4X OXR1 PLSCR1 POLRMT PSMD6 PTPRA PTPRS RDX SDHB SPINK1 STAM2 TIAL1 TMED4

Column: NIHMS636733-supplement-1.xlsx-Supplementary_Table_7-Unnamed_340
Caption: We searched publically available databases, published reports, and our unpublished sequencing data (**Supplementary Table 1**)
Genes (27): DDX19B DRG2 DYRK2 GANAB GGA2 GLT8D1 HDAC4 HLA-F JAM3 LIMK2 LPXN MAP2K7 MSRB1 MYH10 NPR2 P4HTM PLSCR4 POR PTGFRN PYCR1 PYHIN1 RGS19 SQLE STAU1 TLE4 TMEM106B TRMT61A

Column: NIHMS636733-supplement-1.xlsx-Supplementary_Table_7-Unnamed_341
Caption: We searched publically available databases, published reports, and our unpublished sequencing data (**Supplementary Table 1**)
Genes (27): DDX21 E2F4 GJA3 GMDS HDDC2 HLA-G JRKL LIN7A LMNA LSM1 MAP3K5 NAMPT NT5C2 PAFAH2 PMEL PPA1 PTK6 RAB1A RAF1 RGS2 SF1 SREK1 STON1 TM4SF1 TMEM37 TROAP VPS26C

Column: NIHMS636733-supplement-1.xlsx-Supplementary_Table_7-Unnamed_342
Caption: We searched publically available databases, published reports, and our unpublished sequencing data (**Supplementary Table 1**)
Genes (26): DDX27 DSTN E2F5 GAS7 GLA GMIP HACD3 HDGF JUN LMNB1 LSM3 MAP4K5 NASP NUAK1 PANK4 PMM1 PPOX RAB3GAP2 REXO2 RGS20 SGTA SSBP2 STX7 TM4SF18 TMEM47 TSHZ2

Column: NIHMS636733-supplement-1.xlsx-Supplementary_Table_7-Unnamed_343
Caption: We searched publically available databases, published reports, and our unpublished sequencing data (**Supplementary Table 1**)
Genes (28): DDX39A DRC4 DUSP11 ECD GLRX5 GNA12 HACD2 HEATR1 HMGCL KAT6B LMO4 LSM4 MAPK7 NAV1 NUCB2 PAPSS1 PMP22 PRDX3 RAG2 RND3 RPL18A SH3BGR ST13 STXBP3 SYNE3 TMEFF1 TMOD1 TSPY1

Column: NIHMS636733-supplement-1.xlsx-Supplementary_Table_7-Unnamed_344
Caption: We searched publically available databases, published reports, and our unpublished sequencing data (**Supplementary Table 1**)
Genes (28): COLGALT2 DDX39B DNAAF5 DUSP12 ECE2 GDI2 GNB1L HMGN5 KCNAB2 LLGL2 LPP LSM5 MAPRE1 NCAPG2 NUDT4 PBX2 PLAAT4 POLR1D PRKCD PTPN13 RNF13 RPL3 SHMT1 SUCLA2 SUCNR1 TMEM14B TNFRSF11A TYR

Column: NIHMS636733-supplement-1.xlsx-Supplementary_Table_7-Unnamed_345
Caption: We searched publically available databases, published reports, and our unpublished sequencing data (**Supplementary Table 1**)
Genes (28): DDX46 DUT EDEM1 GGTLC2 GLYR1 GNL1 HOMER1 KDM1A LMBRD2 LRIF1 LSM6 MAPRE2 MROH1 NDE1 NUFIP2 PCBP2 POSTN PRPF6 PTPRJ RBBP6 RNF2 RPLP2 SKIC2 SUCLG1 SULF1 TMEM33 TNFSF10 UPK2

Column: NIHMS636733-supplement-1.xlsx-Supplementary_Table_7-Unnamed_346
Caption: We searched publically available databases, published reports, and our unpublished sequencing data (**Supplementary Table 1**)
Genes (27): DDX49 DYNC1LI1 EED GHDC GM2A GNL3 HES6 HOXD13 KDM4A LMO4 LRRC17 LSM7 NET1 NUPR1 PCCA PPP1R3C PTPRA QKI RBM43 ROCK2 RPS3A SLC12A7 SUCLG2 SYBU TMEM47 TP53INP1 USH1C

Column: NIHMS636733-supplement-1.xlsx-Supplementary_Table_7-Unnamed_347
Caption: We searched publically available databases, published reports, and our unpublished sequencing data (**Supplementary Table 1**)
Genes (27): DDX51 DYRK1A EEF1A1 GHITM GMDS GNS HSPA13 KDM4D LNPEP LYAR LYPLA1 MAT2A NETO2 NVL PCDH9 PPP2R5D PYCR1 RAB11A RCBTB2 RP2 SARDH SLC20A1 SUMO1 SYNC TLCD4 TPCN1 USP29

Column: NIHMS636733-supplement-1.xlsx-Supplementary_Table_7-Unnamed_348
Caption: We searched publically available databases, published reports, and our unpublished sequencing data (**Supplementary Table 1**)
Genes (26): DDX52 EBAG9 EEF1B2 GJB3 GNB4 GOLGA5 HIVEP2 HTT KHDRBS1 MAD2L1 MAT2B NFKBIZ OLFML2A PCIF1 PRCP PYGB RAB1A RELA RPA3 SBNO2 SLC25A11 SYNCRIP TAB2 TMSB4Y TPD52 VDR

Column: NIHMS636733-supplement-1.xlsx-Supplementary_Table_7-Unnamed_349
Caption: We searched publically available databases, published reports, and our unpublished sequencing data (**Supplementary Table 1**)
Genes (26): DEK ECD EEF1E1 EMC1 GLE1 GNL3 GOLPH3 HIVEP3 ID2 MAGOH MAGT1 MBD4 NME7 OLFML2B PCK2 PREPL RAB20 RAF1 RGS1 RPGR SCP2 SLC25A20 TAF7 TBL1XR1 TNFRSF11B TRAPPC6A

Column: NIHMS636733-supplement-1.xlsx-Supplementary_Table_7-Unnamed_350
Caption: We searched publically available databases, published reports, and our unpublished sequencing data (**Supplementary Table 1**)
Genes (27): DGKE ECHS1 EIF1AY GLO1 GNL3L GPN3 HMGB1 IDH1 KIAA0319L MAK16 MAN1A2 MBNL1 NQO2 ORMDL3 PDCD4 PRKACB RAB22A RAN RGS2 RPP30 SDHA SLC25A4 TAF9B TC2N TNFRSF21 TRIM13 VRTN

Column: NIHMS636733-supplement-1.xlsx-Supplementary_Table_7-Unnamed_351
Caption: We searched publically available databases, published reports, and our unpublished sequencing data (**Supplementary Table 1**)
Genes (27): DGUOK ECI2 EFCAB14 EIF2B5 GLRX GNPNAT1 GPR132 HMGN3 IFIT3 MAP2K6 MAPKAPK5 MCCC2 NRG1 OSR2 PDCD6 PRKAR1A RAB27B RHEB RPAIN RPP38 SDHB SLC25A5 TANK TCF4 TPD52 TRPC6 WNT10B

Column: NIHMS636733-supplement-1.xlsx-Supplementary_Table_7-Unnamed_352
Caption: We searched publically available databases, published reports, and our unpublished sequencing data (**Supplementary Table 1**)
Genes (27): DHFR EIF2S3 GNAQ GOLGA8H GPR4 HMOX2 IFRD1 MAP3K2 MAT2A MCM3 MICU2 NRGN OTUD7B PDE4A PRKCH RAB2A RNF144B RRBP1 SARDH SDHC SLC2A4 TDP2 TFAM TPD52L1 TSC22D3 WNT8B ZSWIM8

Column: NIHMS636733-supplement-1.xlsx-Supplementary_Table_7-Unnamed_353
Caption: We searched publically available databases, published reports, and our unpublished sequencing data (**Supplementary Table 1**)
Genes (27): DHX15 EHD1 EIF3E GNAZ GOLM1 GPSM3 IFRD2 JPT1 KIAA1143 MAPK13 MCM2 MCM5 NSMCE4A OXCT1 PDE4DIP PRKCI RAI2 RORA RRM1 SBNO2 SDHD SLC31A1 TFCP2 TFEC TPM1 TSPAN1 WSCD2

Column: NIHMS636733-supplement-1.xlsx-Supplementary_Table_7-Unnamed_354
Caption: We searched publically available databases, published reports, and our unpublished sequencing data (**Supplementary Table 1**)
Genes (26): DHX16 EI24 EIF3F GNB1 GOT2 GRK4 IFT57 KIFBP MASTL MCM3 MDH1 NUCB2 P2RY2 PDE6D PRELID3B PRPF4 RAP1GAP2 RPL10 RTCA SDHA SDS TFG TGOLN2 TRIB1 TSPAN6 XPNPEP1

Column: NIHMS636733-supplement-1.xlsx-Supplementary_Table_7-Unnamed_355
Caption: We searched publically available databases, published reports, and our unpublished sequencing data (**Supplementary Table 1**)
Genes (27): DHX9 EID1 EIF3H GPATCH4 GSK3B HNRNPA1L2 IFT80 MATN2 MCM4 MED17 NHSL3 NUCKS1 PACSIN1 PDHA1 PSD3 RACK1 RASD1 RRAD RUVBL1 SDHB SHMT1 SMPD1 TFPI TLK1 TRIM8 TTC3 XPNPEP2

Column: NIHMS636733-supplement-1.xlsx-Supplementary_Table_7-Unnamed_356
Caption: We searched publically available databases, published reports, and our unpublished sequencing data (**Supplementary Table 1**)
Genes (27): CEP295 DIAPH1 EIF1AX EIF3M GNG10 GPD1L GSTO1 HNRNPC IGF2R MAP3K19 MBD4 MCM5 MED20 NUDT21 PDK2 PTEN RASL11B RTKN SCAF11 SDHC SHMT2 SNW1 TENT4B TGFB2 TMED10 TRIM9 TTLL3

Column: NIHMS636733-supplement-1.xlsx-Supplementary_Table_7-Unnamed_357
Caption: We searched publically available databases, published reports, and our unpublished sequencing data (**Supplementary Table 1**)
Genes (27): ADGRA3 DIDO1 EIF1B EIF4A3 GNS GSTP1 HNRNPD IGFBP7 MCAM MCM6 METTL1 MSANTD4 NUP85 PARM1 PDK3 PTP4A1 REEP1 RUNX1 SCFD1 SDHD SLC1A1 SOD2 TGS1 TMED7 TRPC4 UBXN4 ZNF287

Column: NIHMS636733-supplement-1.xlsx-Supplementary_Table_7-Unnamed_358
Caption: We searched publically available databases, published reports, and our unpublished sequencing data (**Supplementary Table 1**)
Genes (27): DIMT1 EIF2AK1 EIF4B GOLGA6L9 GPR183 GTF2H2 HNRNPDL IKZF5 KIAA2013 MCM2 MCM7 METTL13 NUSAP1 PBX1 PDK4 PTP4A2 RFK S100A7A SCML2 SHB SLC1A3 SOD3 THAP6 TMEM126B TSPAN13 UCP2 ZNF335

Column: NIHMS636733-supplement-1.xlsx-Supplementary_Table_7-Unnamed_359
Caption: We searched publically available databases, published reports, and our unpublished sequencing data (**Supplementary Table 1**)
Genes (26): DKC1 EIF2B1 EIF4EBP2 GOT1 GPR85 GTF3C4 HACD3 HPDL IL18 KIF11 MCM4 ME1 MFAP1 ODC1 PBX3 PECAM1 RFTN1 SAMD4A SDHD SHMT2 SLC25A1 SPINT1 THRAP3 TMEM131 TSTD1 VAV3

Column: NIHMS636733-supplement-1.xlsx-Supplementary_Table_7-Unnamed_360
Caption: We searched publically available databases, published reports, and our unpublished sequencing data (**Supplementary Table 1**)
Genes (26): DLAT EIF2D EIF4H GPC3 GRAMD4 GTF3C5 HACD2 IL18RAP KIF15 MCM5 MED20 MFNG OSBPL8 PCTP PECR PLAAT1 RHBDF1 SAT1 SEC23A SIRT4 SLC25A10 SPP1 TMEM135 TMEM158 TWIST1 VEGFA

Column: NIHMS636733-supplement-1.xlsx-Supplementary_Table_7-Unnamed_361
Caption: We searched publically available databases, published reports, and our unpublished sequencing data (**Supplementary Table 1**)
Genes (25): DLD EIF2S2 EIF5AL1 GRK5 GRPEL1 H2AX IL1RN KIF1B MCM6 MED21 MGAT2 OSMR PDE4D PEPD RHOA RIDA SATB1 SEC24B SLC1A1 SLC25A11 SPSB2 TMEM14A TMTC1 TXNL4A VLDLR

Column: NIHMS636733-supplement-1.xlsx-Supplementary_Table_7-Unnamed_362
Caption: We searched publically available databases, published reports, and our unpublished sequencing data (**Supplementary Table 1**)
Genes (25): CXCL8 EIF3A EIF5B FAM110D GATB GRSF1 HS3ST3A1 KPNA6 MACROH2A1 MCM8 MED24 OGA OXCT1 PDE8A RAB11FIP1 RHOU SCARA5 SEMA3C SLC1A2 SLC25A12 SPTLC2 TMEM14B TNC UBE2V2 VMP1

Column: NIHMS636733-supplement-1.xlsx-Supplementary_Table_7-Unnamed_363
Caption: We searched publically available databases, published reports, and our unpublished sequencing data (**Supplementary Table 1**)
Genes (25): EIF3B ELAC2 GRWD1 GSTM3 H2AZ1 HS3ST3B1 ILF3 KRABD1 MDC1 MED6 MKLN1 OXR1 PDGFC PEX5 RAB17 RICTOR SCIN SEMA3F SLC1A3 SLC25A13 SRC TMEM41B TNFRSF11A UCHL1 VPS13A

Column: NIHMS636733-supplement-1.xlsx-Supplementary_Table_7-Unnamed_364
Caption: We searched publically available databases, published reports, and our unpublished sequencing data (**Supplementary Table 1**)
Genes (26): DLGAP5 EIF3I ELAVL1 GSPT1 GSTP1 H2BC12L HSP90AA1 ING4 LAMTOR1 MELK MKNK1 PAICS PDGFRA PEX6 RAB4A RIN2 SAXO6 SEC14L1 SERPINE2 SLC25A1 SLC25A14 ST6GALNAC4 TMEM59 TNFRSF11B UCHL5 VPS13B

Column: NIHMS636733-supplement-1.xlsx-Supplementary_Table_7-Unnamed_365
Caption: We searched publically available databases, published reports, and our unpublished sequencing data (**Supplementary Table 1**)
Genes (26): DLST EIF3J ELF1 GTF2H1 GTF3C4 H6PD HSPA4L INPP1 LAP3 MDM2 METAP1 MKRN1 PAQR5 PDPK1 PGAP2 RAB6B RIOK3 SEMA4G SFRP1 SLC25A10 SLC25A15 STARD7 TMEM80 TNFRSF19 VPS4B WDR1

Column: NIHMS636733-supplement-1.xlsx-Supplementary_Table_7-Unnamed_366
Caption: We searched publically available databases, published reports, and our unpublished sequencing data (**Supplementary Table 1**)
Genes (26): CPQ DNA2 EIF3M ELK3 GTF2H2 HADHB HSPB1 INPP5K LAPTM5 ME3 METAP2 MLX MTG2 PAWR PDXDC1 RAB7A RNF103 SEMA6A SIAH1 SLC25A11 SLC25A16 STK16 TMX4 TOP1 VRK1 WIPF2

Column: NIHMS636733-supplement-1.xlsx-Supplementary_Table_7-Unnamed_367
Caption: We searched publically available databases, published reports, and our unpublished sequencing data (**Supplementary Table 1**)
Genes (26): DNAJB4 EIF4B ELOVL5 GTPBP4 GUSB HARS1 HSPBP1 INPPL1 LARS2 MED31 MFAP1 MMP15 PCNA PDXK PGK1 RABGAP1L RNF11 SERPINA1 SLBP SLC25A12 SLC25A17 TNPO1 TOP2A WHR1 WNT5B WSB1

Column: NIHMS636733-supplement-1.xlsx-Supplementary_Table_7-Unnamed_368
Caption: We searched publically available databases, published reports, and our unpublished sequencing data (**Supplementary Table 1**)
Genes (24): DNAJC2 EIF4E EMX1 HAX1 HCLS1 HSPD1 LCK MACROH2A1 MEGF9 MIF MMP8 PCOLCE PDZD2 PHF3 RABGGTB RNF144B SERPINA9 SLC11A2 SLC25A13 SLC25A20 SUCLA2 TOR1AIP1 TPR WWC3

Column: NIHMS636733-supplement-1.xlsx-Supplementary_Table_7-Unnamed_369
Caption: We searched publically available databases, published reports, and our unpublished sequencing data (**Supplementary Table 1**)
Genes (26): DNAJC24 EIF4E2 EN2 HAUS7 HBA1 HDAC11 HSPE1 IRAK4 LCOR MELK MKI67 MOCS2 PDLIM3 PHGDH PI4K2B RAF1 RNF19A SESN1 SLC16A1 SLC25A14 SLC25A21 SUCLG1 TRAK2 TRIM2 XRN1 ZFPM2

Column: NIHMS636733-supplement-1.xlsx-Supplementary_Table_7-Unnamed_370
Caption: We searched publically available databases, published reports, and our unpublished sequencing data (**Supplementary Table 1**)
Genes (27): DNAJC7 EIF4ENIF1 ENOX2 HBA2 HDAC2 HDAC5 HSPH1 IRF2BPL LDB3 LPIN2 MEPCE MNAT1 MOCS3 PDP1 PHKG2 PIK3R3 RARB RPRM SESN2 SLC25A15 SLC25A28 SLC25A5 SUMO1 TRAPPC4 TRIM36 YIPF6 ZNF385D

Column: NIHMS636733-supplement-1.xlsx-Supplementary_Table_7-Unnamed_371
Caption: We searched publically available databases, published reports, and our unpublished sequencing data (**Supplementary Table 1**)
Genes (27): DNAJC9 EIF4G1 EP300 HBB HDAC4 HDGF IDH3A ISL2 LDLRAP1 LPP MET MOB1A MPHOSPH6 PDZK1 PIAS1 PIP4K2C RHOA S100A13 SGK1 SLC25A16 SLC25A3 SLC2A1 SUPV3L1 TRIM5 TRIP12 YPEL5 ZNF45

Column: NIHMS636733-supplement-1.xlsx-Supplementary_Table_7-Unnamed_372
Caption: We searched publically available databases, published reports, and our unpublished sequencing data (**Supplementary Table 1**)
Genes (26): DNASE1L1 EIF4G2 EP400 HBP1 HDDC2 HDHD2 IDH3B IRAG2 ISOC2 LEPR MGAT2 MNMIP1 MPHOSPH10 PELI1 PIP5K1C PITPNM1 RHOBTB3 SAMD4A SLC25A17 SLC25A37 SLC2A3 TARBP1 TRIP4 TRNT1 ZC3H11A ZNHIT1

Column: NIHMS636733-supplement-1.xlsx-Supplementary_Table_7-Unnamed_373
Caption: We searched publically available databases, published reports, and our unpublished sequencing data (**Supplementary Table 1**)
Genes (26): DNAAF5 DNMT1 EIF4H EPB41 HDGF IDS ITGAV LAMTOR5 LRP10 MID1 MPHOSPH6 MRPL40 P3H1 PHF19 PITX2 PIWIL2 RIOK3 SAR1B SIK1 SLC25A20 SLC25A4 SLC31A1 TBL1X TRMT11 TRPA1 ZMYM2

Column: NIHMS636733-supplement-1.xlsx-Supplementary_Table_7-Unnamed_374
Caption: We searched publically available databases, published reports, and our unpublished sequencing data (**Supplementary Table 1**)
Genes (26): DNTTIP2 EIF5 ERCC2 FASTKD4 HCFC2 HEATR1 HES2 IFI16 ITM2A LEPROT LRRC37A2 MIS18BP1 MPHOSPH9 MRTO4 PHGDH PKIA PLA2G2A RMND5A SASH1 SIPA1L3 SLC25A21 SLC25A40 SLC35A1 TRMT1L TTC3 ZNF207
